Paper: PMC5332014
Gene lists read by software from the paper's tables and supplementary files (Rummagene). Names were converted to human gene symbols, whatever the organism studied; row order is not kept.

Column: sdata201722-s2.xls-Plate_map_w_desc-Symbol
Caption: Supplementary Table 1
Genes (703): AAK1 ABCC1 ABL1 ABL2 ACVR1 ACVR1B ACVR1C ACVR2A ACVR2B ACVRL1 ADCK1 ADCK2 ADCK5 ADGRA3 ADK AGK AK1 AK2 AK3 AK5 AK7 AK9 AKAP13 AKT1 AKT2 AKT3 ALDH18A1 ALK ALPK1 ALPK2 ALPK3 AMHR2 ANKK1 ARAF ATM ATR AURKA AURKB AURKC AXL BAIAP2 BCKDK BCR BLK BMP2K BMPR1A BMPR1B BMPR2 BMX BRAF BRD2 BRD3 BRD4 BRDT BRSK1 BRSK2 BTK BUB1 BUB1B CALM1 CALM2 CALM3 CAMK1 CAMK1D CAMK1G CAMK2A CAMK2B CAMK2D CAMK2G CAMK4 CAMKK1 CAMKK2 CAMKV CARD14 CASK CCT2 CDC14B CDC42BPA CDC42BPB CDC42BPG CDC7 CDK10 CDK11A CDK11B CDK12 CDK13 CDK14 CDK15 CDK16 CDK17 CDK18 CDK19 CDK2 CDK20 CDK3 CDK4 CDK5 CDK5R1 CDK5R2 CDK6 CDK7 CDK8 CDK9 CDKL1 CDKL2 CDKL3 CDKL4 CDKL5 CERK CERKL CERT1 CHEK1 CHEK2 CHKA CHKB CHUK CILK1 CIT CKB CKM CKMT1B CKMT2 CKS1B CKS2 CLK1 CLK2 CLK3 CLK4 CMPK1 COASY COQ8A COQ8B CPT1B CRKL CSF1R CSK CSNK1A1 CSNK1A1L CSNK1D CSNK1E CSNK1G1 CSNK1G2 CSNK1G3 CSNK2A1 CSNK2A2 CSNK2B DAPK1 DAPK2 DAPK3 DCK DCLK1 DCLK2 DCLK3 DDR1 DDR2 DGKA DGKB DGKD DGKE DGKG DGKH DGKI DGKQ DGKZ DGUOK DLG1 DLG2 DLG3 DLG4 DLG5 DMPK DSTYK DTYMK DYRK1A DYRK1B DYRK2 DYRK3 DYRK4 EEF2K EGFR EIF2AK1 EIF2AK2 EIF2AK3 EIF2AK4 EPHA1 EPHA10 EPHA2 EPHA3 EPHA4 EPHA5 EPHA6 EPHA7 EPHA8 EPHB1 EPHB2 EPHB3 EPHB4 EPHB6 ERBB2 ERBB3 ERBB4 ERN1 ERN2 ETNK1 ETNK2 EVI5L FASTK FCSK FER FES FGFR1 FGFR2 FGFR3 FGFR4 FGGY FGR FLT1 FLT3 FLT4 FN3K FRK FYN GAK GALK1 GALK2 GCK GK GK2 GNE GRK1 GRK2 GRK3 GRK4 GRK5 GRK6 GRK7 GSK3A GSK3B GUCY2C GUCY2D GUCY2F GUK1 HASPIN HCK HERC2 HIPK1 HIPK2 HIPK3 HIPK4 HK1 HK2 HK3 HKDC1 HSPB8 HUNK IGF1R IKBKB IKBKE IKBKG ILK INSR INSRR IP6K1 IP6K2 IP6K3 IPMK IRAK1 IRAK2 IRAK3 IRAK4 ITK ITPK1 ITPKA ITPKB ITPKC JAK1 JAK2 JAK3 KALRN KDR KHK KIT KSR1 KSR2 LATS1 LATS2 LCK LIMK1 LIMK2 LMTK1 LMTK2 LMTK3 LRGUK LRRK1 LRRK2 LTK LYN MAGI1 MAGI2 MAK MAP2K1 MAP2K2 MAP2K3 MAP2K4 MAP2K5 MAP2K6 MAP2K7 MAP3K1 MAP3K10 MAP3K11 MAP3K12 MAP3K13 MAP3K14 MAP3K15 MAP3K19 MAP3K2 MAP3K20 MAP3K3 MAP3K4 MAP3K5 MAP3K6 MAP3K7 MAP3K8 MAP3K9 MAP4K1 MAP4K2 MAP4K3 MAP4K4 MAP4K5 MAPK1 MAPK10 MAPK11 MAPK12 MAPK13 MAPK14 MAPK15 MAPK3 MAPK4 MAPK6 MAPK7 MAPK8 MAPK9 MAPKAPK2 MAPKAPK3 MAPKAPK5 MARK1 MARK2 MARK3 MARK4 MARVELD3 MAST1 MAST2 MAST3 MAST4 MASTL MATK MELK MERTK MET MINK1 MIP MKNK1 MKNK2 MLKL MOS MPP1 MPP2 MPP3 MPP4 MST1R MTOR MUSK MVK MYLK MYLK2 MYLK3 MYLK4 MYO3A MYO3B NAALADL1 NADK NAGK NDUFA10 NEK1 NEK10 NEK11 NEK2 NEK3 NEK4 NEK5 NEK6 NEK7 NEK8 NEK9 NLK NME1 NME1-NME2 NME3 NME4 NME5 NME6 NME7 NME8 NME9 NPR1 NPR2 NRBP1 NRBP2 NRK NTPCR NTRK1 NTRK2 NTRK3 NUAK1 NUAK2 OBSCN OXSM OXSR1 PAK1 PAK2 PAK3 PAK4 PAK5 PAK6 PALS1 PAN3 PANK1 PANK3 PAPSS1 PAPSS2 PASK PBK PCK1 PCK2 PDGFRA PDGFRB PDIK1L PDK1 PDK2 PDK3 PDK4 PDPK1 PDXK PDZD2 PEAK1 PFKFB1 PFKFB2 PFKFB3 PFKFB4 PFKL PFKM PFKP PGK1 PGK2 PHKA1 PHKA2 PHKB PHKG1 PHKG2 PI4K2A PI4K2B PI4KA PI4KB PIK3C2A PIK3C2B PIK3C2G PIK3C3 PIK3CA PIK3CB PIK3CD PIK3CG PIK3R2 PIK3R3 PIK3R4 PIKFYVE PIM1 PIM2 PIM3 PIN1 PINK1 PIP4K2A PIP4K2B PIP4K2C PIP5K1A PIP5K1B PIP5K1C PKD2L1 PKD2L2 PKDCC PKLR PKM PKMYT1 PKN1 PKN2 PKN3 PLK1 PLK2 PLK3 PLK4 PLK5 PMVK PNCK POLK POLR2K POLR3K POMK PRKAA1 PRKAA2 PRKAB1 PRKAB2 PRKACA PRKACB PRKACG PRKAG1 PRKAG2 PRKAG3 PRKAR1A PRKAR1B PRKAR2A PRKAR2B PRKCA PRKCB PRKCD PRKCE PRKCG PRKCH PRKCI PRKCQ PRKCZ PRKD1 PRKD2 PRKD3 PRKDC PRKG1 PRKG2 PRKX PRP4K PRPS1 PRPS1L1 PRPS2 PSKH1 PSKH2 PTK2 PTK2B PTK6 PTK7 PXK RAB32 RAB38 RAD18 RAF1 RALB RAPGEF3 RAPGEF4 RBKS RET RFK RIOK1 RIOK2 RIOK3 RIPK1 RIPK2 RIPK3 RIPK4 RNASEL ROCK1 ROCK2 ROR1 ROR2 ROS1 RPS6KA1 RPS6KA2 RPS6KA3 RPS6KA4 RPS6KA5 RPS6KA6 RPS6KB1 RPS6KB2 RPS6KC1 RPS6KL1 RYK SBK1 SCYL1 SCYL2 SCYL3 SGK1 SGK2 SGK3 SHPK SIK2 SKP1 SLK SMG1 SNRK SPEG SPHK1 SPHK2 SRC SRMS SRPK1 SRPK2 SRPK3 STC1 STK10 STK11 STK16 STK17A STK17B STK24 STK25 STK3 STK31 STK32A STK32B STK32C STK33 STK35 STK36 STK38 STK38L STK39 STK4 STK40 STKLD1 STRADA STRADB STYK1 SYK TAF1 TAF1L TAF9 TANK TAOK1 TAOK2 TAOK3 TBK1 TEC TEK TESK1 TESK2 TEX14 TGFBR1 TGFBR2 TIE1 TJP1 TJP2 TJP3 TK1 TK2 TKFC TLK1 TLK2 TNIK TNK1 TNK2 TNNI3K TP53RK TPK1 TRIB1 TRIB2 TRIB3 TRIM24 TRIM28 TRIM33 TRIO TRPM6 TRPM7 TRRAP TSSK1B TSSK2 TSSK3 TSSK4 TSSK6 TTBK1 TTBK2 TTK TTN TWF1 TWF2 TXK TYK2 TYRO3 UCK1 UCK2 UCKL1 UHMK1 ULK1 ULK2 ULK3 ULK4 VRK1 VRK2 VRK3 WEE1 WEE2 WHR1 WNK1 WNK2 WNK3 WNK4 XYLB YES1 ZAP70

Column: sdata201722.nxml--Unnamed_3
Caption: positive hit and identified other potential candidate kinases that regulate WPB length and number (**Table 2**)  GRK2 is identified as a hit regulating WPB numberDYRK4LMTK3CDK10SBK1PRKG1PIP5K1BPIP5K1ABRD3RAPGEF3CSNK2A1MAP4K4HERC2TRIM33HIPK3TRPM7ADRBK1MAP4K3PANK1ADCK1SGK3CDC2L5DYRK1BCASKNEK2PCTK2STK19AMHR2NEK7TBK1WNK2PRPS1L1SGK269CDKL2MARK2PRKDCDMPKSTK16EVI5L
Genes (37): ADCK1 AMHR2 BRD3 CASK CDK10 CDK13 CDK17 CDKL2 CSNK2A1 DMPK DYRK1B DYRK4 EVI5L HERC2 HIPK3 LMTK3 MAP4K3 MAP4K4 MARK2 NEK2 NEK7 PANK1 PEAK1 PIP5K1A PIP5K1B PRKDC PRKG1 PRPS1L1 RAPGEF3 SBK1 SGK3 STK16 TBK1 TRIM33 TRPM7 WHR1 WNK2
